Paper: PMC6963506
Gene lists read by software from the paper's tables and supplementary files (Rummagene). Names were converted to human gene symbols, whatever the organism studied; row order is not kept.

Column: medicines-06-00110.nxml--Gene_Name
Caption: Cav2.2 and ASIC was observed between groups. TRPA1, Nav1.8, or Kv1.4 were not expressed (**Table 4**)  Relative expression levelsCav3.2Cav2.2Anoctamin1ASIC1Kv1.4Na1.8TRPA1TRPV1KCa1.1 (BKCa)
Genes (5): CACNA1B ASIC1 CACNA1H TRPV1 TRPA1
